Source: Rummagene, which extracts columns of genes from supplementary tables. Genes are given as human symbols even where the study used another organism, and not in the table's order.

Genes (8): F7, F2, F9, F5, F8, ATP5PF, F10, F3
Column: 12906_2025_Article_4903.nxml-Table_1-F-EtOAc_fractions_and_drug; 12906_2025_4903_MOESM1_ESM.docx-1-F-EtOAc_Sample

Paper: PMC12076849
